Gene lists read by software from the paper's tables and supplementary files (Rummagene). Names were converted to human gene symbols, whatever the organism studied; row order is not kept.

Genes (166): PLK2, MUC4, HOXB1, COL4A6, VGLL3, PDZD2, SYT5, LAMA2, RASSF10, MYOF, TSPAN33, CCK, CAMK2N1, MAP3K19, DNAJC5B, SLC44A4, FAM216B, CD59, APLN, GDA, NRXN1, WNT3A, PYGL, SSC4D, IL11, CAPSL, SMIM31, ZG16, MISP, CD209, VWA3A, RTN1, FOSL1, CFAP45, AHNAK2, ZBED2, C20orf141, DNALI1, CYP26B1, SHOC1, KL, MUCL3, TMC5, IL18, GCK, SRRM3, GAS2, ENKUR, FNDC11, SLC35F3, GLDC, B3GNT3, TSPAN7, NAPRT, CFAP52, ACTN1, GPR15, MYL2, ANO4, AP2B1, IFITM3, WNT7A, COL12A1, CFTR, IRF7, CYSRT1, ISG15, RASGRF1, CFAP73, DDO, PCDHGB7, FOXJ1, NXNL2, NALCN, KIF12, H2BC17, FGF5, SLC5A5, SLC28A2, PTPRH, HPSE, CYP4Z1, KCNS1, PROSER2, GSTM2, DLL1, CHST6, PEAR1, SLC6A12, CYP21A2, GULP1, GCNT4, FUT3, APBA1, CAVIN1, SPON1, AMOTL2, AFAP1L2, P2RX6, MYO7B, TCEAL2, MOCOS, GABRB2, SHANK1, RXFP1, ALDH3A1, LY6K, SH2D5, SPDEF, TWIST2, TGFA, CABCOCO1, EREG, SCGB1D2, CRIM1, MUC16, VAV2, XG, ADH7, PDE4A, CDH13, CPNE6, DCAF12L1, OTUD7A, CSF2, CHGA, KLK3, CLCF1, CYP27C1, DNAI1, PCDHGA9, DCUN1D5, H2AC14, PROM1, LMO7, ANKRD36C, CFAP157, LHFPL1, TEKT1, PRKCG, PHGDH, TMEM215, CDKN2A, CORO6, AQP6, ZNF662, PYROXD2, P2RY6, CTNNAL1, COL4A2, MICAL2, INPP4B, MESP2, DIO3, SLC5A8, ADGRE2, HNF1B, HMGA2, MSGN1, DOK7, BCAR1, COL4A1, RPRM, PHYHD1, FAM167A, SAA1
Column: Supplementary_Data4.xlsx-Supplementary_Table_3-Unnamed_1
Caption: interactions were identified according to the aforementioned method, including 169 mRNAs and 106 lncRNAs (**Table SIII**)  Supporting Data

Genes (10): KLK3, H2BC14, CDKN2A, H2BC5, HOXB1, WNT3A, FOXJ1, H2BC17, H2BC11, CSF2
Column: ol-19-03-2326.nxml--Gene_symbol
Caption: the survival data of 265 samples were obtained and the results are presented in **Tables VI**  Survival analysis for differentially expressed mRNAsADH7AHNAK2CRIM1CYP26B1DNALI1GABRB2GDAHMGA2HNF1BHPSEKCNS1PCDHGB7RASGRF1VGLL3ZNF662

Genes (15): HMGA2, PCDHGB7, HPSE, VGLL3, GABRB2, DNALI1, ADH7, CYP26B1, AHNAK2, GDA, HNF1B, CRIM1, RASGRF1, ZNF662, KCNS1
Column: ol-19-03-2326.nxml--Genes

Paper: PMC7039144
